Gene lists read by software from the paper's tables and supplementary files (Rummagene). Names were converted to human gene symbols, whatever the organism studied; row order is not kept.

Genes (13): ABCC4, ABCG5, ABCG8, ACTB, ACTN1, ACVRL1, ADAMTS13, ADRA2A, AEBP1, ANKRD18A, ANKRD26, ANO6, AP3B1
Column: HAE-30-1366-s001.pdf-1-ABCA1

Genes (13): APOLD1, ARPC1B, BIN2, BLOC1S3, BLOC1S6, BMPR2, COL1A1, COL1A2, COL3A1, COL5A1, COL5A2, CYCS, DIAPH1
Column: HAE-30-1366-s001.pdf-1-AP3D1

Genes (13): ENG, EPHB2, EPHB4, ERG, ETV6, F10, F11, F13A1, F13B, F2, F2R, F2RL3, FERMT3
Column: HAE-30-1366-s001.pdf-1-DTNBP1

Genes (13): F5, F7, F8, F9, FAS, FGA, FGB, FGG, FLII, FLNA, FYB1, GATA1, GDF2
Column: HAE-30-1366-s001.pdf-1-F3

Genes (11): GNE, GP1BA, GP1BB, GP6, GP9, HOXA11, HPS1, HPS3, HPS5, HPS6, IKZF5
Column: HAE-30-1366-s001.pdf-1-GGCX

Genes (13): ITGA2B, ITGB3, KDSR, LYST, MASTL, MEIS1, MPIG6B, MPL, MYH9, NBEA, NBEAL2, NFE2, SERPINE1
Column: HAE-30-1366-s001.pdf-1-ITGA2

Genes (13): P2RY1, P2RY12, P4HB, PLA2G4A, PLAU, PRKACG, PTGS1, PTPRJ, RAB1B, RASGRP2, RGS2, RUNX1, STIM1
Column: HAE-30-1366-s001.pdf-1-ORAI1

Genes (12): SLC35A1, SLFN14, SMAD4, SRC, STX11, STXBP2, TBXA2R, TBXAS1, THPO, TNXB, TPM4, TUBA4A
Column: HAE-30-1366-s001.pdf-1-SERPINF2

Genes (7): TRPM7, TUBB1, UNC13D, VIPAS39, VPS33B, VWF, WAS
Column: HAE-30-1366-s001.pdf-1-TUBA8

Paper: PMC11659505
